Paper: PMC5458221
Gene lists read by software from the paper's tables and supplementary files (Rummagene). Names were converted to human gene symbols, whatever the organism studied; row order is not kept.

Column: oncotarget-08-31449.nxml--Gene_Symbol
Caption: construct the network. As shown in Figures 9, 3 source lncRNAs (p2355, p0898_imsncRNA716 and p073**4**)  LncRNA-mRNA network analysisCD4ITGB2CTDP1ARPC4ERGIC3JADE2MAN1C1ATP1A4GSRlnc-ZNHIT2-1LOC100505564GLTP---CYTH1CORO1BDPP7GIT1PBXIP1POU2F2SNRPBATXN2LTNK2ABHD17APSMD3FMNL1TYK2CYTH2MPGRXRBTSC22D4MYO1G
Genes (23): MUC6, OR2M3, LRPAP1, BCL7C, FCAMR, LYPLA2, RBMY1B, CD4, GRAMD1A, ARG1, PTBP1, DNM2, CSK, COL4A6, ELOF1, HCFC1, RAB3D, CEBPA, COL6A2, IL1R2, KHSRP, SLC25A6, COLGALT1

Column: oncotarget-08-31449.nxml--Name_of_target_gene
Genes (28): CORO1B, ATP1A4, GSR, TNK2, PBXIP1, ATXN2L, PSMD3, ARPC4, DPP7, CD4, TSC22D4, TYK2, SNRPB, ERGIC3, FMNL1, POU2F2, MAN1C1, RXRB, ABHD17A, GLTP, JADE2, MPG, CYTH1, CTDP1, ITGB2, CYTH2, GIT1, MYO1G
